Paper: PMC11234866
Source: Rummagene, which extracts columns of genes from supplementary tables. Genes are given as human symbols even where the study used another organism, and not in the table's order.

Column: SC-015-D4SC01084A-s001.pdf-17-Unnamed_0
Genes (8): C12orf57, C2, C3, C4A, C6, C7, C9, PLAC8

Column: SC-015-D4SC01084A-s001.pdf-20-C1; SC-015-D4SC01084A-s001.pdf-20-C2
Genes (8): C12orf57, C2, C3, C4A, C5, C6, C7, C9

Column: SC-015-D4SC01084A-s001.pdf-20-C3
Genes (8): C12orf57, C3, C4A, C5, C6, C7, C9, PLAC8

Column: SC-015-D4SC01084A-s001.pdf-20-C4
Genes (11): BBS9, C12orf57, C2, C4A, C5, C6, C7, C9, F2, PLAC8, SUPT20H
